Paper: PMC13665009
Source: Rummagene, which extracts columns of genes from supplementary tables. Genes are given as human symbols even where the study used another organism, and not in the table's order.

Column: v1.xml-Table_4-Gene
Genes (5): ABCB11, BCL2, CYP7A1, NR0B2, NR1H4
